Paper: PMC6896406
Source: Rummagene, which extracts columns of genes from supplementary tables. Genes are given as human symbols even where the study used another organism, and not in the table's order.

Column: mmr-21-01-0141.nxml--Gene_symbol
Caption: top five circRNAs were selected as hub circRNAs in the regulatory network of DEGs (**Table I**)  Information regarding the hub circRNAsEGLN3PPP6R3COL5A1AGAP1SYKIP6K2CLMPSTAMSNORD116-14RPL23A
Genes (9): IP6K2 RPL23A STAM CLMP AGAP1 PPP6R3 SYK COL5A1 EGLN3
